Paper: PMC6353891
Gene lists read by software from the paper's tables and supplementary files (Rummagene). Names were converted to human gene symbols, whatever the organism studied; row order is not kept.

Column: 41598_2018_37650_MOESM1_ESM.docx-1-Gene_Symbol
Caption: CD-2D and STD-2D conditions were comparable for HES3 and HUES8 cells (Figs 3A,B and **S1A,B**)  Supplementary data
Genes (15): CXCR4 FOXA2 G6PD GSC HNF1B MIXL1 NANOG NKX6-1 ONECUT1 PDX1 POU5F1 SOX2 SOX9 TBP TUBA1A
